Paper: PMC4893680
Gene lists read by software from the paper's tables and supplementary files (Rummagene). Names were converted to human gene symbols, whatever the organism studied; row order is not kept.

Column: ctg201627x5.xls-ctg201627x5-Gene_ID
Caption: Click here for additional data file
Genes (42): LGALS3, KRT2, PEPD, FLNB, TPI1, LOC102723407, SELENBP1, MPO, MUC6, LCN2, S100A8, GSR, MDH2, ACY1, CDHR5, ALPI, SI, LCT, PSMA6, PEBP1, DLD, TFF2, ADA, KRT17, OLFM4, FLNC, GPI, CLCA4, FAHD1, ENPP7, TMPRSS15, LAP3, TKT, MEP1B, ANPEP, LGALS3BP, MUC5AC, ASAH2, GAPDH, KRT10, MGAM, TFF3

Column: ctg201627x5.xls-ctg201627x5-Ensembl_Gene_ID
Caption: Click here for additional data file
Genes (36): TFF3, SI, ENPP7, SELENBP1, PEBP1, LAP3, ALPI, CLCA4, GSR, LGALS3, TPI1, GAPDH, S100A8, ACY1, PSMA6, FLNB, MPO, TFF2, FAHD1, LCT, KRT2, MEP1B, TKT, LGALS3BP, PEPD, ASAH2, DLD, LCN2, CBLIF, MGAM, FLNC, ANPEP, MDH2, ADA, MUC6, OLFM4

Column: ctg201627x3.xls-ctg201627x3-Gene_ID
Caption: Click here for additional data file
Genes (70): CA1, PIGR, CELA2A, KRT8, CELA2B, HPX, PLA2G1B, ALB, REG1A, AMY2A, AZGP1, SERPINA3, REG3A, KRT6A, KRT5, DPP4, KRT9, LYZ, AMY2B, CELA3A, CTRB2, ENO1, SERPINB6, TTR, MEP1A, CA2, CELA3B, IGLL5, LTF, MUC2, TP53BP1, PNLIPRP2, FCGBP, KRT14, KRT16, PRSS3, DMBT1, CTRB1, CEL, ACE, CTRC, CPA2, KRT6B, KRT13, ORM1, MUC5B, CLCA1, ANXA4, ACTG1, C4B, KRT1, HBD, C3, HBB, CDHR2, A2M, PRSS2, PNLIP, HP, CLPS, KLK1, CPA1, S100A9, SERPINB1, CEACAM5, SERPINA1, TF, PRSS1, CPB1, GP2

Column: ctg201627x3.xls-ctg201627x3-Ensembl_Gene_ID_x
Caption: Click here for additional data file
Genes (55): ORM1, CELA2A, KRT1, PNLIP, ALB, DMBT1, ACE, JCHAIN, CTRB1, CEL, HBB, TP53BP1, KLK1, CTRB2, REG1A, ENO1, SERPINA1, HBD, KRT5, AMY2B, CUZD1, CTRC, S100A9, CELA3B, REG3A, CA1, HPX, AMY2A, CLPS, PRSS2, KRT6A, CEACAM5, KRT8, C3, KRT6B, CELA3A, CPB1, KRT16, IGLL5, LTF, CDHR2, TTR, CA2, MUC5B, CPA2, AZGP1, DPP4, SERPINB1, LYZ, CPA1, KRT9, HP, ANXA4, PLA2G1B, MEP1A

Column: ctg201627x4.xls-ctg201627x4-Gene_ID
Caption: Click here for additional data file
Genes (10): CLU, APOH, SERPINC1, REG3G, H2BC3, APOA1, IGFBP2, A1BG, PRDX2, SYCN

Column: ctg201627x4.xls-ctg201627x4-Ensembl_Gene_ID
Caption: Click here for additional data file
Genes (9): REG3G, APOH, SERPINC1, PRDX2, APOA1, SYCN, A1BG, H2BC3, CLU
